Source: Rummagene, which extracts columns of genes from supplementary tables. Genes are given as human symbols even where the study used another organism, and not in the table's order.

Genes (9): ARL6, BBIP1, BBS1, BBS2, BBS4, BBS5, BBS7, BBS9, TTC8
Column: elife-53322.nxml--Protein
Caption: for cryo-EM analysis. The subunits are labeled by their predicted molecular masses (given in **Table 2**)  Proteins present in the BBSome or BBSome:ARL6:GTP complexesBBS1BBS2BBS4BBS5BBS7BBS8BBS9BBS18ARL6

Paper: PMC7018513
